Source: Rummagene, which extracts columns of genes from supplementary tables. Genes are given as human symbols even where the study used another organism, and not in the table's order.

Genes (10): AP1S2, CUL4B, DLG3, HUWE1, OPHN1, PAK3, PTCHD1, SLC9A6, SYP, UBE2A
Column: 11689_2015_9105_MOESM1_ESM.docx-0-Gene

Paper: PMC4369839
